Gene lists read by software from the paper's tables and supplementary files (Rummagene). Names were converted to human gene symbols, whatever the organism studied; row order is not kept.

Genes (14): ACVR1C, KCNV1, TLR4, DEFB129, DES, PSPH, UTS2, HBB, AK2, SCML4, MED6, NPY1R, CLDN14, GYG2
Column: pone.0030168.pdf-2-Unnamed_2

Genes (16): MEGF6, OAT, RIBC2, ELP5, IVD, ZNF337, ARHGAP6, CRYGS, CITED1, WRAP73, C17orf58, HESX1, TRNT1, IL27, TRNP1, ANKRD36B
Column: pone.0030168.pdf-5-GeneName

Genes (20): CDK4, NELFCD, EIF2S2, POLR1D, NOB1, RPN2, HMGA1, NME1, S100A11, IFT52, HMGB1, MMP7, CCT3, COL11A1, CD44, DNAAF5, SULF1, CKS2, HSP90AB1, CDH3
Column: pone.0030168.s002.docx-0-Top-20_Over-expressed_Genes_Across_5_Colorectal_Cancer_Studies_2
Caption: **Table S2**  Comparison of top 40 differently expressed genes in five other CRC microarray studies and this study. (DOCX)  Click here for additional data file

Genes (20): SETBP1, MT1E, MAOB, ADH1C, MT1B, GPD1L, LY9, SLC4A4, ADH1B, CDH19, SRPX, PDE2A, DPT, PHYKPL, ATP9B, NR3C2, TSPAN7, CDKN1A, PCK1, MT1H
Column: pone.0030168.s002.docx-1-Top-20_Under-expressed_Genes_Across_5_Colorectal_Cancer_Studies_2
Caption: **Table S2**  Comparison of top 40 differently expressed genes in five other CRC microarray studies and this study. (DOCX)  Click here for additional data file

Paper: PMC3261881
